Paper: PMC3880556
Gene lists read by software from the paper's tables and supplementary files (Rummagene). Names were converted to human gene symbols, whatever the organism studied; row order is not kept.

Column: v1.xml-Table_2-Gene
Genes (22): PPP2R2D, RBMS3, ANXA1, EIF2AK4, NPAS3, ACTR3B, CRIM1, CTNND2, SP8, SAMSN1, NR4A2, FAM20B, MYO18B, IFT88, OPTN, ANO2, CHCHD3, SEL1L2, TENM4, TXNL1, ADM, CCDC102B
